Paper: PMC13183039
Source: Rummagene, which extracts columns of genes from supplementary tables. Genes are given as human symbols even where the study used another organism, and not in the table's order.

Column: medi-105-e48809-s002.xlsx-MD-D-25-14077_SUP2-Unnamed_0; medi-105-e48809-s002.xlsx-MD-D-25-14077_SUP2-GeneSymbol
Genes (2234): A3GALT2, AADAC, AADACL4, AANAT, ABAT, ABCA12, ABCA13, ABCA4, ABCB4, ABCB5, ABCC3, ABCG8, ABHD17C, ACADSB, ACAN, ACKR2, ACKR3, ACKR5, ACOT12, ACOT6, ACP3, ACSF2, ACSL6, ACTL6B, ACTL8, ACY1, ADA, ADAM11, ADAM18, ADAM29, ADAM8, ADAMDEC1, ADAMTS10, ADAMTS14, ADAMTS16, ADAMTS19, ADAMTS20, ADAMTS4, ADAMTS7, ADAMTSL4, ADCY2, ADCY8, ADCYAP1R1, ADD2, ADGRA1, ADGRE1, ADGRF1, ADGRF3, ADGRF4, ADGRG2, ADGRG7, ADGRV1, ADH1B, ADH1C, ADH6, ADH7, ADM, ADORA3, ADSS1, AFM, AFP, AGAP2, AGBL1, AGBL4, AGER, AGMAT, AGR2, AGTR2, AGXT, AHNAK2, AHSP, AICDA, AIF1L, AIM2, AIPL1, AJM1, AKAP3, AKAP4, AKR1D1, ALB, ALDH3B2, ALDH4A1, ALDH6A1, ALDOB, ALDOC, ALK, ALOX15B, ALOX5, ALPI, ALX1, AMELX, AMELY, AMER2, AMH, AMPH, AMZ1, ANGPT2, ANGPTL1, ANGPTL4, ANGPTL8, ANK1, ANK2, ANKK1, ANKLE1, ANKRD2, ANKRD30BL, ANKRD33, ANKRD34B, ANKRD62, ANKRD63, ANLN, ANO4, ANXA2R, ANXA3, AOAH, AP1M2, APBB1IP, APELA, APLN, APOA4, APOB, APOBEC3C, APOBEC3D, APOBEC3G, APOBEC3H, APOC1, APOC2, APOH, APOL1, APOL5, AQP2, AQP3, AQP5, AQP6, AQP8, AQP9, ARC, ARHGAP22, ARHGAP30, ARHGAP33, ARHGAP9, ARHGEF39, ARID3C, ARL14EPL, ARL4D, ARMC12, ARMH4, ARRDC5, ARSH, ARX, ASB10, ASB15, ASCL1, ASF1B, ASIC3, ASIC4, ASMT, ASPDH, ASPHD1, ASPM, ASPNAT, ASS1, ATG16L2, ATG9B, ATP10B, ATP12A, ATP1A1, ATP1A3, ATP2A1, ATP2B2, ATP2B3, ATP2C2, ATP4A, ATP4B, ATP6V0A4, ATP6V1B1, ATP6V1C2, ATP8B3, AURKB, AVPR1B, AVPR2, AXDND1, AZU1, B4GALNT1, B4GALNT2, B4GALNT3, B4GALNT4, BAAT, BARHL2, BARX1, BARX2, BATF, BATF3, BCL2A1, BDNF, BEST2, BEST4, BGLAP, BHLHA15, BHLHE41, BICDL1, BIN2, BIRC3, BIRC5, BIRC7, BMP6, BMP7, BMPR1B, BPI, BPIFB1, BPIFB2, BRDT, BRINP3, BSND, BSPRY, BTBD16, BTG2, BTK, BTN3A2, BTNL9, BUB1, C11orf16, C11orf21, C11orf86, C14orf180, C16orf89, C19orf33, C19orf67, C19orf84, C1QA, C1QB, C1QC, C1QL1, C1QL4, C1QTNF6, C1orf116, C1orf162, C1orf226, C1orf87, C2, C20orf141, C20orf173, C22orf42, C3, C3orf22, C4orf50, C5orf46, C5orf58, C6orf141, C7, C7orf33, C8orf74, C9orf57, CA1, CA10, CA6, CA8, CA9, CABP5, CACNA1F, CACNA1S, CACNA2D2, CACNA2D3, CACNA2D4, CACNG2, CACNG8, CADM2, CADM3, CALB1, CALB2, CALCA, CALHM6, CALML3, CALML5, CALML6, CALY, CAMK2A, CAPN11, CAPN12, CAPSL, CAPZA3, CARD11, CARD14, CARMIL2, CASP5, CASR, CASZ1, CATSPER1, CATSPER4, CATSPERD, CATSPERQ, CAV1, CAV2, CAVIN3, CBLN1, CBLN2, CBLN4, CCDC141, CCDC154, CCDC160, CCDC177, CCDC181, CCDC185, CCDC78, CCDC88B, CCER2, CCK, CCL11, CCL18, CCL20, CCL25, CCL4, CCL4L1, CCL5, CCN5, CCNA2, CCND1, CCNI2, CCNP, CCR5, CCR6, CCR8, CCSER1, CD180, CD1A, CD1D, CD2, CD200R1, CD244, CD247, CD27, CD300A, CD300C, CD300LF, CD36, CD37, CD3D, CD3E, CD3G, CD5, CD52, CD5L, CD6, CD68, CD7, CD70, CD72, CD80, CD84, CD86, CD8A, CD8B, CD96, CDC25C, CDC45, CDC50B, CDC6, CDCA2, CDCA7, CDH16, CDH18, CDH19, CDH23, CDH3, CDH4, CDH8, CDH9, CDHR1, CDHR4, CDK18, CDK3, CDK5R2, CDKN2A, CDON, CDSN, CDT1, CEACAM20, CEACAM7, CEL, CELA1, CELA2A, CENPA, CENPM, CEP55, CER1, CES4A, CFAP74, CFAP95, CFAP96, CGB7, CGN, CGNL1, CGREF1, CHAT, CHGA, CHGB, CHI3L2, CHIT1, CHL1, CHP2, CHRNA1, CHRNA4, CHRNA6, CHRND, CHRNG, CHST13, CHST6, CHSY3, CIB3, CIB4, CIMAP1A, CIMAP1B, CIMIP1, CIMIP7, CIROZ, CKAP2L, CKM, CLCNKA, CLCNKB, CLDN10, CLDN11, CLDN14, CLDN16, CLDN19, CLDN8, CLEC12A, CLEC12B, CLEC18A, CLEC1B, CLEC2B, CLEC2D, CLEC3A, CLEC4M, CLEC5A, CLEC7A, CLECL1, CLIC5, CLMB, CLRN1, CLSTN2, CLUL1, CLVS2, CNGA1, CNIH2, CNKSR1, CNMD, CNPY1, CNTN1, CNTN5, CNTNAP4, COBLL1, COL11A1, COL1A1, COL21A1, COL23A1, COL26A1, COL4A4, COL4A5, COL4A6, COL5A1, COL5A2, COL5A3, COL9A2, CORO1A, CORO6, COX4I2, COXFA4L2, CP, CPA1, CPA4, CPA6, CPAMD8, CPB1, CPLX2, CPNE4, CPNE6, CPNE7, CR2, CRACR2A, CRB2, CREB3L3, CREG2, CRHBP, CRISP2, CRLF2, CRNN, CRP, CRTAM, CRX, CRYAA, CRYGS, CSAG1, CSF3R, CSPG4, CSRP3, CST1, CST11, CST2, CST7, CST9, CSTA, CT45A10, CTAGE6, CTAGE9, CTHRC1, CTLA4, CTRC, CTSE, CTSV, CTSW, CTXN3, CWH43, CXCL10, CXCL11, CXCL13, CXCL5, CXCL9, CXCR3, CXCR4, CXCR6, CXorf65, CYFIP2, CYGB, CYLC2, CYP1A1, CYP21A2, CYP27B1, CYP2A13, CYP2B6, CYP2F1, CYP2J2, CYP3A4, CYP3A5, CYP4F2, CYP4F3, CYS1, DACH1, DACH2, DAND5, DAO, DAZ1, DBX2, DCLK1, DCLK3, DCN, DCST1, DCST2, DCSTAMP, DCXR, DDB2, DDI1, DDIT4, DDN, DDX25, DEF6, DEFB118, DEFB125, DEFB127, DEFB132, DEGS2, DEPDC1, DEPP1, DERL3, DGKD, DHRS9, DIO1, DIRAS1, DIRAS2, DLGAP2, DLGAP5, DLK1, DLK2, DLL4, DLX1, DLX2, DLX3, DLX4, DLX5, DLX6, DMBX1, DMP1, DMRT1, DMRT3, DMRTC2, DNAH11, DNAJB13, DNAJC5B, DNASE1, DNASE1L3, DNASE2B, DNER, DNMT3L, DNTT, DOC2A, DOCK2, DOK3, DOK7, DPEP1, DPEP2, DPEP3, DPP6, DPPA3, DPT, DPYSL4, DQX1, DRD4, DSG3, DSPP, DTHD1, DTL, DTX1, DUSP26, DUSP9, E2F1, E2F2, E2F7, E2F8, EBF2, EBI3, ECRG4, EDA2R, EDDM3A, EFCAB3, EFCAB8, EFHD1, EFNA3, EGF, EGLN3, EHD2, EHF, EIF4A1, EIF4EBP1, ELF5, ELOVL2, EME1, EMX1, EN1, ENO2, ENPP3, ENPP6, ENTHD1, ENTPD3, EOMES, EPB41L4B, EPCAM, EPCIP, EPGN, EPHA5, EPN3, EPO, EPS8L3, EPYC, ERBB4, ERICH4, ERMN, ERMP1, ERVMER34-1, ESM1, ESRP1, ESRRB, ESRRG, ETNPPL, ETV3L, ETV7, EXOC3L4, EYA4, F11, F13B, F2, F2RL3, FABP1, FABP6, FABP7, FAM111B, FAM151A, FAM153A, FAM163A, FAM167A, FAM169A, FAM171A1, FAM180A, FAM181B, FAM193B, FAM209A, FAM216B, FAM217A, FAM222A, FAM3B, FAM78A, FAM81A, FAM9A, FAM9B, FAM9C, FASLG, FATE1, FBLN7, FBP1, FBXO2, FBXO39, FCER1G, FCGR1A, FCGR2B, FCGR3A, FCHO1, FCRL3, FCRL4, FCRL5, FCRL6, FDCSP, FER1L6, FERMT3, FFAR3, FFAR4, FGA, FGB, FGD2, FGF1, FGF10, FGF20, FGF21, FGF9, FGFBP1, FGG, FIBCD1, FIGLA, FIMP1, FKBP10, FLRT1, FMN2, FMNL1, FMO5, FNDC11, FOLR3, FOXA3, FOXB1, FOXB2, FOXC1, FOXD3, FOXE3, FOXH1, FOXJ1, FOXL2NB, FOXM1, FOXN1, FOXR1, FPR3, FREM1, FRG2, FRG2B, FRG2C, FRMD7, FRZB, FSHB, FSTL4, FUT3, FXYD4, FYB2, G6PC1, GABRA2, GABRA4, GABRD, GABRE, GABRG2, GABRG3, GABRP, GAD2, GADL1, GAL3ST1, GAL3ST3, GAL3ST4, GALNT3, GALNTL5, GALP, GAPDHS, GAPT, GAS1, GAS2L3, GATA3, GATA4, GATA5, GATM, GBP5, GBX2, GCGR, GCM1, GDF3, GDF6, GFI1, GGACT, GGT6, GIP, GJA3, GJA8, GJC1, GLDC, GLOD5, GLRA1, GLT6D1, GMNC, GMPR, GNGT1, GNLY, GNRH1, GOLGA6B, GOLGA6L2, GOLGA7B, GOLGA8A, GOLGA8B, GP2, GP6, GP9, GPC2, GPC3, GPC5, GPM6B, GPR12, GPR141, GPR15, GPR150, GPR15LG, GPR174, GPR18, GPR19, GPR22, GPR25, GPR31, GPR32, GPR35, GPR42, GPR50, GPR82, GPR84, GPRIN1, GREM1, GRHL2, GRIA4, GRIK2, GRIK3, GRIK5, GRIN2D, GRM1, GRM4, GRM8, GSDMC, GSTM3, GTSE1, GTSF1L, GUCA1C, GUCA2B, GZMA, GZMB, GZMH, GZMK, GZMM, H1-5, H1-6, H2AC12, H2AC13, H2AC14, H2AC16, H2AC17, H2BC13, H2BC14, H2BC17, H2BC9, H3C10, H3C11, H3C12, H3C2, H3C7, H4C1, H4C11, H4C5, H4C6, HAMP, HAO1, HAO2, HAPLN1, HAPLN3, HAVCR1, HBG1, HBG2, HBM, HCK, HCRTR2, HCST, HEATR9, HECW1, HELT, HES4, HES5, HHATL, HHIPL2, HHLA2, HILPDA, HJURP, HK2, HK3, HLA-DOB, HLA-DPB1, HLA-DQA1, HLA-DQA2, HLA-DQB1, HLA-DQB2, HLA-F, HLA-G, HLX, HMGCS2, HMHB1, HMOX1, HMX2, HMX3, HOMER1, HORMAD1, HOXA13, HOXB1, HOXB13, HOXB6, HOXB8, HOXB9, HOXC12, HOXD13, HP, HPCA, HPCAL4, HPD, HPSE2, HPX, HRG, HRH2, HS3ST2, HS3ST5, HS3ST6, HS6ST1, HS6ST2, HSD11B2, HSD17B3, HSD3B7, HSF4, HSPA2, HSPB7, HSPB8, HTR3B, HTR3D, HTR6, HTRA4, HYKK, IBSP, ICOS, IDO1, IFI30, IFITM5, IFNA14, IFNG, IFNK, IFNL1, IGF2BP3, IGFBP1, IGFBP3, IGFL2, IGFL3, IGFN1, IGLL5, IGLON5, IGSF10, IGSF11, IGSF5, IGSF6, IKZF1, IKZF3, IL10RA, IL11, IL12RB1, IL12RB2, IL17REL, IL19, IL2, IL20RB, IL21R, IL26, IL27, IL2RA, IL2RB, IL32, IL33R, IL37, IL4I1, IL9R, ILDR1, INHBB, INHBE, INSM2, INSRR, IQGAP3, IRF4, IRGC, IRS4, IRX1, IRX2, ISG20, ISL2, ISX, ITGAD, ITGAL, ITGAM, ITGAX, ITGB2, ITGB6, ITIH1, ITIH4, ITK, ITLN1, ITLN2, ITPKA, IYD, JAK3, JAKMIP1, JSRP1, KCNA4, KCNB2, KCNE3, KCNE4, KCNJ1, KCNJ10, KCNJ12, KCNJ13, KCNK10, KCNK13, KCNK17, KCNK3, KCNK9, KCNMA1, KCNMB2, KCNN1, KCNQ2, KCNT1, KCNU1, KCNV2, KCTD19, KCTD8, KDF1, KERA, KHDC1L, KHDRBS2, KIAA0319, KIAA0408, KIAA1210, KIAA1549L, KIF14, KIF18B, KIF20A, KIF21B, KIF4A, KIF4B, KIF5A, KIR2DL1, KIR2DL3, KIR2DL4, KIR3DL1, KIR3DL2, KIRREL2, KISS1R, KLF1, KLHL1, KLHL13, KLHL14, KLHL6, KLK12, KLK13, KLK14, KLK2, KLK4, KLK5, KLK6, KLK7, KLRC2, KLRC3, KLRC4, KLRC4-KLRK1, KLRD1, KLRF2, KLRG2, KLRK1, KNG1, KPNA7, KRABD3, KREMEN2, KRT14, KRT15, KRT20, KRT24, KRT25, KRT32, KRT33A, KRT33B, KRT36, KRT4, KRT40, KRT6A, KRT6B, KRT6C, KRT72, KRT73, KRT75, KRT77, KRT78, KRT81, KRT82, KRT84, KRTAP10-12, KRTAP16-1, KRTAP17-1, KRTAP29-1, KRTAP5-10, KRTAP5-11, KSR2, L1CAM, LAD1, LAG3, LAIR1, LAIR2, LAMA4, LAPTM5, LAT, LAT2, LAX1, LBP, LBX2, LCE2D, LCN1, LCP2, LDHD, LGALS1, LGALS12, LGALS14, LGALS4, LGALS9, LGALS9B, LGI2, LGI4, LGR5, LGSN, LHFPL2, LHFPL5, LHX1, LHX2, LHX8, LHX9, LILRA4, LILRA6, LILRB1, LILRB2, LILRB3, LILRB4, LIM2, LIMD2, LIN28B, LINGO2, LINGO3, LIPH, LMAN1L, LMNTD2, LMO3, LMX1B, LOX, LOXL2, LPA, LPAR5, LPCAT1, LRAT, LRIT2, LRIT3, LRP1B, LRRC14B, LRRC2, LRRC25, LRRC52, LRRC71, LRRC74B, LRRN2, LRRTM4, LSAMP, LSP1, LST1, LTA, LTB4R, LTB4R2, LY6G5B, LY6H, LY86, LY9, LYPD4, LYPD6, LYPD6B, LYZ, LYZL1, LZTS1, LZTS3, MAB21L4, MAGEA10, MAGEA12, MAGEA3, MAGEA6, MAGEB2, MAGEC2, MAGEC3, MAGEE2, MAL, MAL2, MALL, MAN1C1, MAP3K15, MAP3K7CL, MAP4K1, MAP6, MAP7D2, MAPK4, MAPK8IP3, MARCO, MARVELD2, MATCAP1, MATK, MBL2, MBOAT4, MC2R, MCAM, MCCD1, MCEMP1, MCHR1, MCM10, MECOM, MEF2B, MEFV, MELK, MELTF, MEP1A, MFSD6L, MGARP, MICALL2, MILR1, MIOX, MKI67, MLC1, MLIP, MLN, MMP1, MMP11, MMP12, MMP13, MMP16, MMP17, MMP25, MMP9, MNX1, MOG, MOGAT2, MOGAT3, MOXD1, MPP7, MPPED2, MRAP2, MRGPRF, MRO, MROH2A, MROH9, MS4A14, MS4A15, MS4A4E, MS4A6A, MS4A6E, MS4A7, MSC, MSH4, MSH5, MSMB, MSR1, MT1F, MT1G, MT1H, MT1HL1, MT3, MTCL1, MTCP1, MTNR1A, MTURN, MUC12, MUC13, MUC15, MUC16, MUC17, MUC22, MUC3A, MUC5B, MUC6, MXD3, MYB, MYBL2, MYBPH, MYEOV, MYF5, MYF6, MYH13, MYH15, MYH7, MYLK3, MYMK, MYO1A, MYO1F, MYO1G, MYO3A, MYO3B, MYOD1, MYOZ2, NANOS2, NAP1L2, NBPF4, NCAPG, NCCRP1, NCF1, NCF4, NCKAP1L, NCR1, NDC80, NDNF, NDST3, NEIL3, NEK2, NELL1, NETO1, NETO2, NEUROD4, NEXMIF, NFAM1, NFKBID, NGF, NHLH1, NHLRC4, NIPAL1, NIPAL4, NKAIN1, NKD1, NKG7, NKPD1, NKX2-3, NKX2-5, NKX2-8, NKX6-2, NKX6-3, NLGN1, NLRC5, NLRP13, NLRP5, NLRP7, NLRP8, NMB, NME8, NMU, NMUR2, NNMT, NOD2, NOG, NOL3, NOS1, NOS1AP, NOTUM, NPAP1, NPFFR1, NPHS1, NPHS2, NPIPA3, NPIPB11, NPIPB3, NPIPB4, NPIPB5, NPNT, NPPA, NPTX2, NPY2R, NPY4R, NPY5R, NR0B1, NR0B2, NR1I3, NR2E1, NR3C2, NR5A1, NRK, NT5C1A, NT5DC3, NTNG1, NTRK2, NTSR2, NUAK2, NUDT10, NUF2, NUPR2, NUSAP1, NXPH2, NXPH4, NYAP1, OBP2A, OBP2B, OCLN, ODAM, ODAPH, OLFM3, OLFM4, OLFML2A, OLFML2B, OLIG2, OMG, ONECUT3, OPALIN, OPN4, OR10A2, OR10Q1, OR10W1, OR11A1, OR1G1, OR1K1, OR2A4, OR2AT4, OR2B6, OR2H1, OR2H2, OR4K2, OR51E1, OR51E2, OR52H1, OR52N4, OR56B1, OR5A1, OR5C1, OR6S1, OR9A4, OR9Q1, ORM1, ORM2, OSCAR, OTOA, OTOF, OTOG, OTOGL, OTP, OVCH2, OVOL1, OVOL2, OVOL3, OXGR1, P2RX2, P2RX3, P2RX7, P2RY1, P4HA3, PABPC1L, PADI1, PADI2, PADI3, PADI6, PAEP, PAGE2, PAGE2B, PAGE4, PAH, PAK6, PANX3, PAPPA, PAPPA2, PAQR6, PAQR9, PARP15, PARVG, PASD1, PATE1, PATL2, PBK, PCARE, PCDH15, PCDH17, PCDH9, PCDHA12, PCDHB1, PCDHGC5, PCK1, PCK2, PCLAF, PCP4, PCSK2, PCSK6, PDCD1, PDCL2, PDE1A, PDGFRA, PDILT, PDX1, PEG3, PERM1, PF4V1, PFKFB4, PFN3, PGA4, PGA5, PGF, PGGHG, PGLYRP2, PHF21B, PHGR1, PHKA2, PHYHD1, PI16, PI3, PIEZO2, PIF1, PIK3C2G, PIK3R5, PIK3R6, PILRB, PIMREG, PIP, PIPOX, PITX1, PKD2L1, PKHD1L1, PKMYT1, PKP1, PLA2G2D, PLA2G3, PLA2G4D, PLA2G4F, PLA2G5, PLA2G7, PLA2R1, PLAAT2, PLAC8L1, PLAU, PLCB2, PLCL1, PLCZ1, PLD4, PLEK, PLEKHB1, PLEKHD1, PLEKHG4, PLEKHG4B, PLEKHG7, PLEKHN1, PLG, PLIN2, PLK1, PLK2, PLP1, PLPP4, PLPPR5, PLXDC1, PLXNA4, PLXNB3, PM20D1, PMCH, PMFBP1, PMP2, PNCK, PNMA2, PNMT, PNPLA1, PNPLA5, PODNL1, POLQ, POU2F3, POU3F4, POU4F1, POU5F1, POU5F2, PPDPFL, PPEF1, PPEF2, PPFIA4, PPP1R14D, PPP1R1A, PPP1R1B, PPP1R36, PPP1R3G, PPP2R2B, PPP2R2C, PRAC2, PRAM1, PRAME, PRDM1, PRDM16, PRDM7, PRELID2, PREX2, PRF1, PRG2, PRG3, PRIMA1, PRKAR2B, PRKCG, PRL, PRLHR, PRND, PRODH2, PROM2, PROP1, PROX1, PROZ, PRR15, PRR15L, PRR30, PRR33, PRR35, PRR7, PRRG2, PRRT2, PRSS21, PRSS22, PRSS35, PRSS37, PRSS38, PRSS53, PRSS57, PRTN3, PSAT1, PSCA, PSD2, PSG1, PSG11, PSG2, PSG3, PSG6, PSG8, PSKH2, PSMB9, PSORS1C1, PSORS1C2, PSTPIP1, PTCHD3, PTCRA, PTF1A, PTGDR, PTGER1, PTGER3, PTH, PTH1R, PTHLH, PTPN22, PTPRH, PTPRN, PTPRO, PTPRQ, PTTG1, PTX4, PYCARD, PYGL, PYHIN1, QRFPR, RAB25, RAB33A, RAB3B, RAB42, RAB7B, RAC2, RAD54L, RAET1L, RAG2, RALYL, RANBP3L, RAP1GAP, RASAL3, RASD1, RASD2, RASL10A, RASL11B, RASSF10, RASSF2, RBBP8NL, RBFOX1, RBM11, RBM46, RBP2, RBP3, RDH12, RDH8, RDM1, REDIC1, REEP6, REG1A, REG1B, REG3A, RELT, RETN, RFX6, RFX8, RGS1, RGS20, RGS5, RGS6, RGSL1, RHAG, RHBG, RHOH, RIMBP2, RIMBP3C, RIMKLA, RIN1, RIPPLY1, RLBP1, RNASE10, RNASE2, RNASE3, RNASET2, RNF113B, RNF150, RNF175, RNF212B, RNF223, RNF43, RORB, ROS1, RPA4, RPE65, RPRM, RPS6KA6, RPTN, RRM2, RSPO1, RSPO4, RTL1, RTL4, RTP2, RTP5, RUFY4, RUMY3, RUNX3, RXFP4, S100A14, S100A2, S100G, S100Z, S1PR5, SAA1, SAA2, SAA2-SAA4, SAA4, SACK1B, SACK1E, SAG, SAGE1, SALL3, SAMD3, SAP25, SAP30, SAPCD1, SASH3, SBSN, SCARB1, SCD, SCG2, SCGB1C2, SCGB2A1, SCGB3A2, SCGN, SCIN, SCN10A, SCN1A, SCN1B, SCN2A, SCN2B, SCN7A, SCNN1A, SCNN1B, SCNN1D, SCNN1G, SDS, SEC14L3, SELPLG, SEMA5B, SEMA6D, SEMG1, SEMG2, SERPINA11, SERPINA12, SERPINA4, SERPINA5, SERPINA9, SERPINB13, SERPINE1, SEZ6L, SEZ6L2, SFRP1, SFTA2, SFXN2, SGCZ, SH2D1A, SH2D2A, SH2D5, SH3GL2, SH3GL3, SHBG, SHISA2, SHISA3, SHOX2, SI, SIAH3, SIGLEC1, SIGLEC10, SIGLEC12, SIGLEC7, SIGLEC8, SIGLEC9, SIGLECL1, SIM1, SIM2, SIRPB1, SIRPB2, SIRPD, SIRPG, SIT1, SIX1, SIX4, SKA1, SKA3, SLA2, SLAMF6, SLAMF7, SLAMF8, SLAMF9, SLC10A6, SLC11A1, SLC12A1, SLC12A3, SLC12A5, SLC13A2, SLC13A3, SLC14A1, SLC14A2, SLC15A2, SLC16A1, SLC16A3, SLC16A5, SLC16A8, SLC17A2, SLC17A4, SLC17A9, SLC18A3, SLC1A3, SLC1A6, SLC1A7, SLC22A12, SLC22A13, SLC22A16, SLC22A6, SLC22A7, SLC22A8, SLC25A47, SLC26A4, SLC28A2, SLC29A4, SLC2A1, SLC2A12, SLC2A14, SLC2A3, SLC2A7, SLC30A10, SLC30A2, SLC30A8, SLC34A1, SLC34A3, SLC35G3, SLC36A2, SLC37A2, SLC38A3, SLC47A2, SLC4A1, SLC4A11, SLC4A8, SLC4A9, SLC52A3, SLC5A1, SLC5A11, SLC5A2, SLC5A5, SLC5A7, SLC60A1, SLC6A1, SLC6A17, SLC6A19, SLC6A2, SLC6A3, SLC6A4, SLC6A7, SLC7A13, SLC7A14, SLC7A3, SLC7A4, SLC7A8, SLC9A2, SLC9A3, SLC9A4, SLCO1A2, SLCO1C1, SLFN12L, SLFN13, SLFN14, SLFNL1, SLITRK3, SLITRK5, SLN, SLX1A, SLX1B, SMC1B, SMIM22, SMIM23, SMIM43, SMIM5, SMIM9, SMTNL1, SNAP25, SNCB, SNX20, SOHLH1, SORCS1, SORCS3, SORD, SOST, SOSTDC1, SOWAHA, SOX1, SOX11, SOX21, SP7, SP8, SPAG4, SPATA16, SPATA21, SPATA3, SPATA31D1, SPC24, SPDEF, SPDYC, SPEM2, SPI1, SPIC, SPINK13, SPINK5, SPMAP2, SPMIP5, SPN, SPPL2C, SPRR2A, SPRR3, SPTA1, SPTB, SPTBN2, SPTSSB, SRARP, SRD5A2, SRGAP3, SSC4D, SST, SSTR5, SSX1, ST6GAL1, ST8SIA3, ST8SIA4, STAC3, STAMBPL1, STC2, STH, STMN2, STMN3, STRA6, STRA8, STRC, SUCNR1, SULT1A3, SULT2A1, SULT2B1, SULT4A1, SUSD4, SVOPL, SYN2, SYNE4, SYNGR4, SYNPR, SYT1, SYT12, SYT7, SYT8, TAC1, TACR3, TACSTD2, TAFA4, TAGLN3, TAS2R20, TBC1D10C, TBC1D26, TBC1D3B, TBC1D3D, TBC1D3E, TBC1D3L, TBL1Y, TBPL2, TBX15, TBX20, TBX21, TBX5, TCEAL2, TCEAL6, TCF21, TCF24, TCIM, TCN1, TDRD5, TEKTL1, TENM1, TENT5B, TENT5D, TERT, TESPA1, TEX101, TEX11, TEX13B, TEX15, TEX19, TF, TFAP2A, TFAP2B, TFAP2C, TFAP2D, TFCP2L1, TFR2, TGFBI, TGM5, TH, THEMIS, THEMIS2, TICRR, TIFAB, TIGIT, TIMP1, TIPE2, TJP3, TLCD3B, TLR7, TLR8, TLX1, TM4SF19, TMC1, TMC4, TMC8, TMEM132C, TMEM145, TMEM174, TMEM178A, TMEM179, TMEM207, TMEM213, TMEM225, TMEM229A, TMEM233, TMEM239, TMEM45A, TMEM45B, TMEM52B, TMEM61, TMEM72, TMEM74B, TMEM91, TMEM92, TMIGD2, TMPRSS11A, TMPRSS11F, TMPRSS12, TMPRSS2, TMPRSS4, TMPRSS6, TMPRSS9, TMSB10, TNFAIP6, TNFRSF14, TNFRSF18, TNFRSF4, TNFRSF9, TNFSF11, TNFSF13B, TNFSF14, TNFSF9, TNIP3, TNNC1, TNNI1, TNNI2, TNNI3, TNNT1, TNNT2, TNNT3, TNS4, TOP2A, TOX3, TP73, TPBGL, TPPP2, TPRG1, TPSG1, TPX2, TRAT1, TREH, TREM1, TREM2, TREML1, TREML4, TREX2, TRIB3, TRIM40, TRIM54, TRIM73, TRIM74, TRIM9, TRIML1, TRIML2, TROAP, TRPA1, TRPM2, TRPM5, TRPM6, TRPV5, TRPV6, TSGA10IP, TSHR, TSPAN16, TSPAN32, TSPAN8, TTC24, TTC29, TTC36, TTPA, TUBA3C, TUBA3D, TUBA3E, TUBAL3, TUBB2B, TYMP, TYMS, TYRO3, TYROBP, TYRP1, UBAP1L, UBASH3A, UBD, UBE2C, UCN, UGT1A1, UGT1A10, UGT1A3, UGT1A4, UGT1A5, UGT1A8, UGT2A1, UHRF1, UMOD, UMODL1, UNC13C, UNC13D, UNC5A, UNCX, UPP2, UROC1, USP44, UTS2, UTS2R, VASH1, VAT1L, VAV1, VEGFA, VGLL1, VIM, VIP, VSIG1, VSIG8, VSX1, VTCN1, VWA2, VWA3B, VWA5B1, VWCE, VWF, WAS, WDR49, WDR97, WFDC10B, WFDC13, WNK4, WNT1, WNT10B, WNT7A, WNT7B, WNT8A, WNT8B, WNT9B, WSCD2, WT1, XAGE2, XCL1, XCL2, XKR3, XPNPEP2, YJEFN3, YPEL4, ZAN, ZAP70, ZBP1, ZG16, ZIC2, ZIC3, ZIC4, ZIC5, ZMAT4, ZNF114, ZNF280A, ZNF395, ZNF469, ZNF488, ZNF683, ZNF705A, ZNF705G, ZNF716, ZNF728, ZNF80, ZNF804B, ZNF831, ZNF98, ZP1, ZP2, ZPBP, ZSCAN10
